Paper: PMC7485506
Source: Rummagene, which extracts columns of genes from supplementary tables. Genes are given as human symbols even where the study used another organism, and not in the table's order.

Column: peerj-08-9848-s005.xlsx-RRA_gene_2sets_logFC-gene
Caption: the GES32537 and GSE24206 datasets. Finally, 247 upregulated and 78 downregulated genes were identified (**Table S2**)  The result of RRA analysis  Click here for additional data file
Genes (323): CDH2, GZMK, APLNR, CLHC1, SULF1, SSPN, PLEKHS1, PRRX1, DZIP3, ZNF273, CFH, CHST9, IL33, ITIH5, IL1R2, CD1A, CLCA2, CLEC4E, GPR87, TMPRSS4, BDKRB2, CLDN1, CFAP251, TMEM100, FCN3, ZNF385B, TIMP4, ZNF711, ASPN, CD24, WDR49, COL1A2, FAP, LRRC17, MGAM, SCN7A, SDR16C5, PROM1, IL6, CCL24, CXCL8, FAM81B, MT1X, SCGB1A1, GJB2, SFRP4, ENKUR, HHLA2, PEBP4, MMP10, CCL18, DLEC1, VCAM1, CCDC78, CENPK, MT1M, ZBBX, CHST6, CA4, ITM2C, CCDC146, CRISPLD1, SPAG17, EGFL6, SIGLEC10, CCL19, FHOD3, DTHD1, DLG2, TOP2A, STOML3, FAT2, IRS2, CXCR1, CXCL12, LRRN1, PCP4, PCDH7, PSD3, MMP7, SERPINA3, CYP2F1, ENPP5, SLFN13, BCHE, DIO2, CCDC60, ITGA10, S100A12, FGF14, CXCR2, ARMC2, FPR1, ZNF680, PTGFRN, BMP4, BRINP3, GGTA1, SLC39A8, COL3A1, SERPIND1, CFAP107, IL13RA2, CTSK, THY1, NTS, PTX3, KLHL13, PLXDC1, ROBO2, SERPINE1, SPATA18, ERICH3, S100A9, MNS1, FMO5, TSPAN1, HAL, TMEM231, CDH3, CROT, MMP12, OGN, KRT5, TBC1D32, RGS13, BPIFB1, MMP8, GLB1L2, FIBIN, TEX9, VNN2, MEFV, SYTL2, NAMPT, ANLN, TUBB1, KRT6A, GXYLT2, TSHZ2, MT2A, IQUB, SPAG6, CNTN3, VNN1, FPR2, CCDC141, CTSE, SPA17, MUC16, FBLN2, HSD17B6, ARMC3, NREP, CAPS, DNER, MT1G, BTNL9, CXCL14, MMP13, SOCS3, CBLN4, RSPH1, SUSD4, ITGBL1, CHIT1, SPATA17, CHI3L2, AQP5, ALOX15, EPHA3, HSPA4L, TRIM59, KLF4, SNTN, AMPD1, TUBA4B, GLT1D1, ANKRD45, ALDH3A1, DNAI2, HMGCS1, MFAP2, MZB1, SLC4A11, SLC6A4, CRIP1, CPA3, FMO1, CXCL13, DNAI4, IL18R1, SLN, CCNB1, VSNL1, S100A8, CAPN13, GABRP, DNAH12, CTH, CCDC80, CLIC6, PRTFDC1, THBS2, CIMIP1, FNDC1, EYA2, GNAL, IL18RAP, CCL11, SOX2, DCXR, ECM2, SCG5, SLC19A2, MUC5B, FANK1, SFRP2, ANKRD36C, KRT15, SLCO4A1, RAD51AP1, COMP, GPX3, GRIA1, ANKRD1, GPX8, MMP1, C12orf75, SLC28A3, ROPN1L, MORN5, HS6ST2, COL17A1, SEMA3D, TRIM29, CAPS2, SLAMF7, DSC3, AASS, ERRFI1, CYP24A1, CDHR3, MSMB, CLEC4D, CDCA7, SLITRK6, PRSS2, DNAAF11, VSIG1, TNFRSF19, CD163, EFHC1, SERPINI2, KCNJ16, PLN, CWH43, FCER1A, TPPP3, CLDN2, MAOA, PAMR1, HMCN1, RIBC2, NAP1L3, PGC, RNASE2, THBS1, MEOX1, GLT8D2, DNAH3, CP, CRABP2, COL1A1, FAM216B, GSTA1, COL10A1, EDNRB, FAM107A, DOK5, TMEM45A, EFCAB7, CCDC170, NELL2, LRRIQ1, MKI67, CFAP276, FERMT1, ZNF521, STK33, ODF2L, OLAH, ST6GALNAC3, CPXM1, FZD3, ADM, CFAP263, ACSL1, INSIG1, CD27, ITGB8, BPIFA1, MS4A2, FBXL13, PROK2, MXRA5, CETN2, RGS22, GPIHBP1, CD79A, PRSS12, ZMYND12, MS4A8, NECAB1, MUC4, CSRNP1, CTHRC1, OSBPL6, RSPH9, PDGFRA, COL15A1, PIP, ISM1
